Paper: PMC5142294
Gene lists read by software from the paper's tables and supplementary files (Rummagene). Names were converted to human gene symbols, whatever the organism studied; row order is not kept.

Column: v1.xml-Table_1-Unnamed_1
Genes (41): AIRE, ALOX15, ANO3, ATP13A5, B3GNT5, BBC3, CD7, CD80, CNTN4, COL4A6, CXCL10, CXCL14, DLX2, EMB, GIP, GZMA, GZMB, IFIT3, IL27RA, IRF7, KLK1, KRT82, LCK, LY6E, MLC1, MMP10, MX1, NKG7, NR1D1, OAS1, OAS2, PCP4, PTCHD3, RSAD2, RTP4, SH2D2A, SKAP1, SPTA1, TNFRSF18, USP18, WDR72

Column: v1.xml-Table_2-Unnamed_1
Genes (26): AIRE, ANO3, APBA2, CD80, CHIA, CYP2B6, DCDC2, DGKG, GDF6, GIP, GJB1, GNAT3, GRIA3, HNF1B, ITGA2B, KCNB2, LSAMP, MYH8, POU2F2, RHCG, RSAD2, SGK2, SLC16A7, SPTA1, TBX18, TFPI2
